Paper: PMC11460327 (part 1 of 4)
Source: Rummagene, which extracts columns of genes from supplementary tables. Genes are given as human symbols even where the study used another organism, and not in the table's order.

Column: pr4c00606_si_002.xlsx-1-Gene_Names
Genes (299): A2M ABCF1 ACACA ACO1 ACOT7 ACTB ACTC1 ACTG1 ADH5 ADK ADPRS AFP AHSG AIM2 AKR1B1 AKR1C1 ALB ALDH9A1 ALDOA ALDOC ANP32E ANXA1 ANXA4 ANXA5 ANXA6 APOC3 APOD APRT ARHGDIA ARPC4 ATIC ATOX1 B2M BDH2 BLVRB BZW1 C19orf33 CALM1 CALR CALU CAPZA1 CAPZA2 CAVIN1 CCN1 CCN2 CCT7 CCT8 CDC37 CDC42 CFI CFL1 CKB CLEC3A COL12A1 COL1A1 COL1A2 COL2A1 COL6A1 CORO1C COTL1 CRABP2 CTSB CTSD CZIB DDAH1 DDX17 DDX19B DSTN EEF1A1 EEF2 EFEMP1 EIF4A1 EIF5A EIF5B ENO1 ENOPH1 EPRS1 ERO1A ERP29 ESD F13A1 F2 FHL1 FKBP1A FLNA FLNC FSCN1 FUBP1 GAPDH GARS1 GDI1 GFPT1 GLRX GPI GSN GSS GSTM1 GSTM3 GSTP1 H1-2 H1-4 H2BC1 HBD HBE1 HDGF HDHD2 HEBP2 HINT1 HNRNPA1 HNRNPA2B1 HNRNPA3 HNRNPC HNRNPD HNRNPH1 HNRNPK HNRNPU HRNR HSP90AA1 HSP90AB1 HSP90B1 HSPA1B HSPA4 HSPA5 HSPA8 HSPH1 HYPK IDH1 IFNA14 IGF2 IGFBP2 ITIH1 ITIH2 KNG1 KPRP KRT1 KRT10 KRT14 KRT16 KRT17 KRT2 KRT5 KRT6A KRT6B KRT77 KRT8 KRT9 LAP3 LASP1 LDHA LDHB LGALS1 LMNA LOXL2 LTA4H LTBP1 LTBP3 LTF LYNX1 MCCC1 MDH1 ME1 MIF MMP14 MMP2 MRC2 MSN MYH9 MYL12B MYLK NAA15 NAMPT NANS NAP1L1 NARS1 NME1 NONO NPEPPS NPM1 NQO1 NT5DC1 NTMT1 NUCLEOLIN NUDC P4HB PA2G4 PARK7 PC PCBP1 PCBP3 PCCA PCOLCE2 PDIA3 PDIA4 PEA15 PFN1 PGAM1 PGD PGK1 PGLS PGM2 PGM3 PKM PLAT PLAU POTEF POTEI PPA2 PPIA PPP5C PRDX1 PRDX2 PRDX6 PREP PRKCA PRNP PRSS23 PSAP PSMA2 PSMA5 PSMA6 PSMB4 PSMD10 PTGR1 PTMA PZP QDPR RAB5C RAB6D RAP1GDS1 RARS1 RBM8A RBP4 RHOA RHOC RNH1 RO60 RPL15 RPL29 RPL6 RPLP1 RPS27A RTN4 S100A11 S100A6 SAE1 SBDS SCRN1 SERPINB6 SERPINE1 SERPINF2 SERPINI1 SFPQ SMS SNRPD1 SNX19 SOD2 SPP2 SPTA1 SRRM2 SRSF11 SRSF3 SSB SUB1 SUPT6H TAGLN TAGLN2 TCOF1 TF TGM2 THBS1 THRAP3 TIMP2 TKT TNFRSF10B TPI1 TPM2 TPT1 TUBA1A TUBA1B TUBA1C TUBB TUBB1 TUBB6 TXN TXNDC12 TXNDC17 TXNRD1 UBA2 UBE2K UBE2L5 UBE2V1 UCHL1 UGP2 VIM WDCP WDR1 YARS1 YWHAZ ZCCHC17

Column: pr4c00606_si_002.xlsx-2-Gene_Names_primary
Genes (158): A2M ACACA ACTB ACTC1 ACTG1 AFP AHSG ALB ALDOA ANXA5 APOC3 APRT ARGLU1 B2M C3 CCN1 CCN2 CCT8 CFI CFL1 CIMAP3 CKM CLEC3A COL12A1 COL1A1 COL2A1 COL5A1 CORO1C DDX17 DKC1 DLGAP3 DSG1 DSP EEF1A1 EEF2 EFEMP1 EIF5B ENO1 ERO1A F13A1 F2 FHL1 FLNA FLNC FN1 GAPDH GFPT1 GSTP1 H1-2 H1-4 H2BC1 HBD HBE1 HIVEP1 HNRNPA1 HNRNPA2B1 HNRNPA3 HNRNPC HNRNPD HNRNPH1 HNRNPK HNRNPR HNRNPU HRNR HSP90AA1 HSP90B1 HSPA8 IGF2 IGFBP2 ITIH1 ITIH2 JUP KPRP KRT1 KRT10 KRT14 KRT16 KRT17 KRT2 KRT5 KRT6A KRT6B KRT77 KRT8 KRT84 KRT9 LASP1 LDHA LDHB LGALS1 LMNA LOXL2 LTBP3 LTF MCCC1 MMP14 MMP2 MRC2 MYH9 NCCRP1 NONO NPM1 NUCLEOLIN P4HB PC PCCA PCOLCE2 PDIA3 PKM PLAT PLAU PPIA PPIE PRDX1 PRDX4 PRNP PRPF38A PRPF38B PRSS23 PSAP PZP RBP4 RECQL5 RNF103 RPL14 RPL29 RPL6 RPS27A SCRN1 SERPINE1 SERPINF2 SNRPD1 SRRM2 SRSF11 SRSF3 SUB1 SUPT6H TAGLN2 TCOF1 TF TGM2 THBS1 THRAP3 TIMP2 TKT TNFRSF10B TNFRSF1B TUBA1A TUBA1B TUBB1 TUBB3 TUBB4B TUBB6 TXN TXNRD1 U2SURP VIM ZCCHC17

Column: pr4c00606_si_002.xlsx-3-Gene_Names
Genes (208): A2M AAMDC ACACA ACIN1 ACTA2 ACTB ACTC1 ACTG1 AFP AHNAK AHSG ALB ANXA1 ANXA2 APOC3 ARF4 ARL6IP4 B2M C19orf33 CALR CAP2 CCN1 CCN2 CCT3 CFL1 CHID1 CMYA5 COL5A1 DCUN1D4 DDX17 DDX46 DKC1 DSC1 DSG1 DSP EEF1A1 EEF2 EIF4A1 EIF4A2 EIF5A EIF5B ENO1 F2 FAM3C FAU FBL FLG2 FLNA FN1 FUBP1 FUS GAPDH GC GOLGB1 H1-0 H1-2 H1-4 H2BC12 HBE1 HLCS HNRNPA1 HNRNPA2B1 HNRNPA3 HNRNPC HNRNPF HNRNPH1 HNRNPH2 HNRNPH3 HNRNPK HNRNPM HNRNPU HRNR HSP90AB1 HSP90B1 HSPA1B HSPA5 HSPA8 HSPE1 ITIH2 JUP KMT2D KPLCE KPRP KRT1 KRT10 KRT14 KRT15 KRT16 KRT17 KRT2 KRT31 KRT5 KRT6A KRT6B KRT72 KRT75 KRT77 KRT82 KRT83 KRT85 KRT9 LAMB3 LASP1 LDHA LDHB LMNA LOXL2 LTBP1 LTBP3 LUC7L2 MAPK1IP1L MCCC1 MMP2 MYO7A NICOL1 NONO NPM1 NUCLEOLIN P4HB PABPC1 PC PCBP3 PCCA PCCB PDGFC PDIA5 PDIA6 PKM PKP1 PLAT PLAU PLEC PLOD2 PPIL3 PPP1R21 PRDX1 PRDX6 PRPF38B RAC2 RAN RARS1 RBBP6 RBM14 RBM39 RBMX RBP4 RNPS1 RPL13 RPL13A RPL14 RPL15 RPL18 RPL18A RPL23 RPL23A RPL24 RPL27A RPL29 RPL6 RPL7 RPS25 RPS27A RPS6 RPS8 RPSA2 RRBP1 S100A16 SERPINE1 SERPINE2 SF3B4 SFPQ SHBG SNRPA SNRPB SNRPC SNRPD1 SPP2 SREK1 SRPK3 SRRM1 SRRM2 SRSF10 SRSF11 SRSF2 SRSF3 SUB1 SUPT6H TAF15 TCOF1 TF TGM2 THBS1 TIMP2 TNFRSF10B TNFRSF11B TPI1 TRIM28 TUBA1B TUBB TUBB2A TUBB3 TUBB4B U2SURP VIM YWHAQ YWHAZ ZCCHC17 ZMYM1

Column: pr4c00606_si_002.xlsx-4-Gene_Names
Genes (239): A2M ACACA ACTB ACTC1 ACTG1 ACTN4 AFP AHNAK AHSG ALB ALDOA ALYREF ANXA1 ANXA2 APOC3 ARF4 ARL6IP4 B2M C19orf33 CALR CALU CANX CCN1 CCN2 CCT3 CCT8 CFL1 CHID1 CMYA5 CRIM1 CTSB CTSC CTSD DDX17 DDX21 DDX39A DDX39B DDX3X DDX46 DDX5 DHX9 DKC1 DSP EBNA1BP2 EEF1A1 EEF1G EEF2 EIF4A1 EIF4A2 EIF5A EIF5B ENO1 EZR FAM3C FASN FBL FLNA FN1 FSCN1 FUBP1 FUS GAPDH GDF15 H1-2 H1-4 H2BC12 HBD HBE1 HDAC2 HLCS HNRNPA0 HNRNPA1 HNRNPA2B1 HNRNPA3 HNRNPC HNRNPD HNRNPF HNRNPH1 HNRNPK HNRNPL HNRNPM HNRNPR HNRNPU HNRNPUL1 HSP90AA1 HSP90AB1 HSP90B1 HSPA1B HSPA5 HSPA8 HSPE1 IGFBP2 ILF3 ITIH2 JUP KHDRBS1 KHSRP KPNA5 KPRP KRT1 KRT10 KRT13 KRT14 KRT16 KRT17 KRT2 KRT5 KRT6A KRT6B KRT6C KRT77 KRT81 KRT9 LAMB3 LASP1 LDHA LDHB LGALS1 LMNA LOXL2 LTBP1 LUC7L2 LUC7L3 MATR3 MCCC1 MMP2 NAP1L1 NICOL1 NOLC1 NONO NOP2 NPM1 NUCLEOLIN P4HB PABPC1 PAGE5 PARP1 PC PCBP1 PCBP2 PCBP3 PCCA PCCB PCDH12 PDGFC PDIA5 PFKP PFN1 PHF2 PKM PLAT PLAU PLEC PLOD2 PML PPIL3 PRDX1 PRDX6 PRPF38B PSMD2 PTBP1 PUF60 RAC2 RAN RANGAP1 RBBP6 RBM14 RBM39 RBMX RCC1 RNPS1 RPL10 RPL13 RPL13A RPL14 RPL15 RPL18 RPL23A RPL29 RPL6 RPL7 RPL7A RPS27A RPSA2 S100A7 S100A8 S100A9 SERPINE1 SERPINE2 SERPINF2 SETDB2 SF3A1 SF3B2 SFPQ SHBG SLC16A3 SLC25A3 SMARCA1 SNRPB SNRPD1 SNRPD3 SREK1 SRRM1 SRRM2 SRSF10 SRSF11 SRSF2 SRSF3 SSRP1 SUB1 SUPT6H SYNCRIP TCOF1 TF TGM2 TGM3 THBS1 THRAP3 TIMP2 TNFRSF10B TNFRSF11B TNFRSF1B TPM3 TPR TRIM28 TUBA1B TUBB TUBB2A TUBB4B U2AF1 U2SURP UBA1 UCHL3 VIM XRCC5 XRCC6 YWHAQ YWHAZ ZCCHC17

Column: pr4c00606_si_002.xlsx-5-Protein; pr4c00606_si_002.xlsx-5-Enzyme_1
Genes (161): AAMDC ACTA2 ACTB ACTC1 ACTG1 AFP AHNAK AHSG ANXA1 ARF4 C19orf33 C3 CALR CCN1 CCN2 CCT8 CFI CFL1 CHID1 CIMAP3 COL12A1 COL1A1 CTSB CTSC CTSD DDX17 DDX39B DDX3X DDX46 DDX5 DHX9 EEF2 EIF4A1 EIF4A2 EIF5A ENO1 F13A1 FASN FAU FBL FHL1 FLNA FN1 FUBP1 FUS GC GDF15 H1-2 H2BC1 HNRNPA0 HNRNPA1 HNRNPA2B1 HNRNPA3 HNRNPC HNRNPD HNRNPF HNRNPH1 HNRNPK HNRNPL HNRNPM HNRNPU HRNR HSP90AA1 HSP90AB1 HSPA5 ILF3 KHDRBS1 KHSRP KRT16 KRT17 KRT31 KRT6A KRT6B KRT72 KRT75 KRT82 KRT83 KRT85 LASP1 LDHA LGALS1 LMNA LOXL2 LTBP1 LTBP3 MAPK1IP1L MATR3 MMP14 MMP2 MYH9 NICOL1 NONO NPM1 NUCLEOLIN P4HB PABPC1 PCBP1 PCBP2 PCBP3 PCOLCE2 PDGFC PHF2 PLAT PLAU PLEC PPIE PPIL3 PRDX1 PRDX6 PRNP PSAP PSMD2 PTBP1 RAN RANGAP1 RBBP6 RBM14 RBMX RCC1 RNF103 RPL13 RPL15 RPL18 RPL23A RPL27A RPL7 RPS27A RPS8 RRBP1 S100A7 S100A8 S100A9 SERPINE1 SF3B4 SFPQ SHBG SNRPB SNRPC SRPK3 SRSF3 SUB1 TCOF1 TGM2 THBS1 TNFRSF10B TNFRSF11B TNFRSF1B TPM3 TRIM28 TUBA1A TUBA1B TUBB TUBB2A TUBB3 TUBB4B VIM XRCC5 XRCC6 YWHAQ YWHAZ ZCCHC17

Column: pr4c00606_si_002.xlsx-5-TURBOID
Genes (25): AHSG C3 CCN1 CCN2 CFI CIMAP3 COL12A1 COL1A1 F13A1 FN1 LGALS1 LOXL2 LTBP3 MMP14 MMP2 PCOLCE2 PLAT PLAU PPIE PRNP PSAP RNF103 SERPINE1 THBS1 ZCCHC17

Column: pr4c00606_si_002.xlsx-5-BIOID2
Genes (32): AAMDC AFP AHSG ANXA1 C19orf33 CCN1 CCN2 CHID1 CTSB CTSC CTSD GC GDF15 KRT82 LASP1 LGALS1 LOXL2 LTBP1 MMP2 NICOL1 PDGFC PHF2 PPIL3 S100A7 S100A8 SHBG SRPK3 TGM2 THBS1 TNFRSF10B TNFRSF11B TNFRSF1B

Column: pr4c00606_si_002.xlsx-5-Row_Labels
Genes (18): CCN1 CCN2 CHID1 COL12A1 COL1A1 F13A1 LOXL2 LTBP1 MMP14 MMP2 PCOLCE2 PDGFC PLAT PLAU SERPINE1 THBS1 TNFRSF10B TNFRSF11B

Column: pr4c00606_si_002.xlsx-6-TurboID; pr4c00606_si_002.xlsx-6-Unnamed_3
Genes (9): CCN1 CCN2 COL12A1 F13A1 KRT16 KRT17 KRT6A MMP14 PRNP

Column: pr4c00606_si_002.xlsx-6-Unnamed_8; pr4c00606_si_002.xlsx-6-Unnamed_9
Genes (13): AHSG CCN1 CCN2 CFI COL12A1 F13A1 MMP14 MMP2 MYH9 PCOLCE2 PRDX1 RNF103 SRSF3

Column: pr4c00606_si_002.xlsx-6-BioID2
Genes (54): AAMDC ACTC1 CALR CCN1 CFL1 EIF5A FAU FUBP1 FUS H1-2 HNRNPF HNRNPK HNRNPU HRNR HSPA5 KRT31 KRT72 KRT75 KRT82 KRT83 KRT85 LDHA LOXL2 LTBP1 MAPK1IP1L NONO NPM1 NUCLEOLIN P4HB PCBP3 PDGFC PRDX1 PRDX6 RAN RBBP6 RBM14 RBMX RPL13 RPL23A RPL27A RPL7 RPS27A RPS8 RRBP1 SF3B4 SHBG SNRPB SNRPC SRPK3 SRSF3 THBS1 TNFRSF10B TUBB TUBB4B

Column: pr4c00606_si_002.xlsx-6-Unnamed_15
Genes (55): AAMDC ACTC1 CALR CCN1 CFL1 EIF5A FAU FUBP1 FUS H1-2 HBA1 HNRNPF HNRNPK HNRNPU HRNR HSPA5 KRT31 KRT72 KRT75 KRT82 KRT83 KRT85 LDHA LOXL2 LTBP1 MAPK1IP1L NONO NPM1 NUCLEOLIN P4HB PCBP3 PDGFC PRDX1 PRDX6 RAN RBBP6 RBM14 RBMX RPL13 RPL23A RPL27A RPL7 RPS27A RPS8 RRBP1 SF3B4 SHBG SNRPB SNRPC SRPK3 SRSF3 THBS1 TNFRSF10B TUBB TUBB4B

Column: pr4c00606_si_002.xlsx-6-Unnamed_20
Genes (87): ACTB ACTC1 AHSG ANXA1 ARF4 C19orf33 CALR CCN1 CCN2 CFL1 DDX17 DDX39B DDX3X DDX46 DDX5 DHX9 EEF2 EIF4A1 EIF5A ENO1 FASN FBL FUBP1 FUS GDF15 HNRNPA0 HNRNPA1 HNRNPA2B1 HNRNPA3 HNRNPC HNRNPD HNRNPF HNRNPH1 HNRNPK HNRNPL HNRNPM HNRNPU HSP90AA1 HSP90AB1 HSPA5 ILF3 KHDRBS1 KHSRP LASP1 LDHA LGALS1 LMNA LOXL2 LTBP1 MATR3 MMP2 NONO NPM1 NUCLEOLIN P4HB PABPC1 PCBP1 PCBP2 PDGFC PLEC PPIL3 PRDX1 PRDX6 PSMD2 PTBP1 RAN RANGAP1 RBBP6 RBM14 RCC1 RPS27A SFPQ SHBG SNRPB TGM2 THBS1 TNFRSF10B TNFRSF1B TRIM28 TUBA1B TUBB TUBB4B VIM XRCC5 XRCC6 YWHAQ YWHAZ

Column: pr4c00606_si_002.xlsx-6-Unnamed_21
Genes (88): ACTB ACTC1 AHSG ANXA1 ARF4 C19orf33 CALR CCN1 CCN2 CFL1 DDX17 DDX39B DDX3X DDX46 DDX5 DHX9 EEF2 EIF4A1 EIF5A ENO1 FASN FBL FUBP1 FUS GDF15 H4C1 HNRNPA0 HNRNPA1 HNRNPA2B1 HNRNPA3 HNRNPC HNRNPD HNRNPF HNRNPH1 HNRNPK HNRNPL HNRNPM HNRNPU HSP90AA1 HSP90AB1 HSPA5 ILF3 KHDRBS1 KHSRP LASP1 LDHA LGALS1 LMNA LOXL2 LTBP1 MATR3 MMP2 NONO NPM1 NUCLEOLIN P4HB PABPC1 PCBP1 PCBP2 PDGFC PLEC PPIL3 PRDX1 PRDX6 PSMD2 PTBP1 RAN RANGAP1 RBBP6 RBM14 RCC1 RPS27A SFPQ SHBG SNRPB TGM2 THBS1 TNFRSF10B TNFRSF1B TRIM28 TUBA1B TUBB TUBB4B VIM XRCC5 XRCC6 YWHAQ YWHAZ

Column: pr4c00606_si_002.xlsx-7-TurboID; pr4c00606_si_002.xlsx-7-Unnamed_3
Genes (18): CCN1 CCN2 CCT8 COL12A1 COL1A1 DDX17 F13A1 FLNA HNRNPU LTBP3 MMP2 PCOLCE2 PLAT PLAU PRNP SERPINE1 TCOF1 THBS1

Column: pr4c00606_si_002.xlsx-7-Unnamed_8; pr4c00606_si_002.xlsx-7-Unnamed_9
Genes (31): ACTG1 AHSG C3 CCN1 CCN2 CFI CFL1 CIMAP3 COL12A1 COL1A1 F13A1 FHL1 FLNA FN1 H2BC1 LGALS1 LOXL2 MMP14 MMP2 PCOLCE2 PLAT PLAU PPIE PRDX1 PSAP SERPINE1 SUB1 THBS1 TUBA1A TUBB3 ZCCHC17

Column: pr4c00606_si_002.xlsx-7-BioID2
Genes (20): ACTA2 AFP CCN1 CCN2 CHID1 EIF4A2 ENO1 GC HSP90AB1 HSPA5 MMP2 NICOL1 NUCLEOLIN RPL18 SRSF3 THBS1 TNFRSF10B TNFRSF11B TUBB2A VIM

Column: pr4c00606_si_002.xlsx-7-Unnamed_15
Genes (19): ACTA2 AFP CCN1 CCN2 CHID1 EIF4A2 ENO1 GC HSP90AB1 HSPA5 MMP2 NUCLEOLIN RPL18 SRSF3 THBS1 TNFRSF10B TNFRSF11B TUBB2A VIM

Column: pr4c00606_si_002.xlsx-7-Unnamed_20
Genes (28): ACTB AHNAK CCN1 CCN2 CFL1 CHID1 CTSB CTSC CTSD DDX17 ENO1 HNRNPU KRT6B MMP2 NONO PCBP3 PHF2 RPL15 RPS27A S100A7 S100A8 S100A9 THBS1 TNFRSF10B TNFRSF11B TPM3 TUBB TUBB4B

Column: pr4c00606_si_002.xlsx-7-Unnamed_21
Genes (29): ACTB AHNAK CCN1 CCN2 CFL1 CHID1 CTSB CTSC CTSD DDX17 ENO1 H4C1 HNRNPU KRT6B MMP2 NONO PCBP3 PHF2 RPL15 RPS27A S100A7 S100A8 S100A9 THBS1 TNFRSF10B TNFRSF11B TPM3 TUBB TUBB4B

Column: pr4c00606_si_003.xlsx-1-Gene_Names
Genes (1379): A2M AAMDC AARS1 AATF ABCF1 ABCF2 ABCF3 ACACA ACBD3 ACIN1 ACLY ACOT7 ACP1 ACSL3 ACSL4 ACTB ACTBL2 ACTC1 ACTG1 ACTL8 ACTN1 ACTN2 ACTN4 ACTR2 ACTR3 ACTR8 ADAM10 ADAR ADNP ADRM1 AFP AGFG1 AHCTF1 AHCY AHCYL2 AHNAK AHSA1 AHSG AIP AKAP8 AKT1S1 ALB ALDH7A1 ALDOA ALDOC ALYREF AMER2 ANOS1 ANXA1 ANXA2 AP1B1 AP2B1 AP3D1 APEX1 API5 APOA1 APOBEC3B APOC3 APOL2 APRT AQR ARAP1 ARCN1 ARF4 ARFGAP1 ARFIP1 ARFIP2 ARHGDIA ARHGEF1 ARHGEF2 ARID1A ARL6IP4 ARL6IP5 ARL6IP6 ARMC6 ARPC1B ARPC5 ASCC3 ASH2L ASNS ASPH ATG3 ATIC ATP6V1A ATXN2 ATXN2L B2M BABAM1 BAG2 BAG3 BAG6 BASP1 BAZ1A BAZ2A BAZ2B BCL9L BCLAF1 BLVRB BMI1 BMS1 BOP1 BRCC3 BRD4 BRIX1 BTF3 BYSL BZW1 BZW2 C19orf33 C1QBP C3 CACYBP CAD CALD1 CALM1 CALML4 CAP1 CAPNS1 CAPRIN1 CAPZB CAV1 CAVIN1 CBR3 CBX3 CBX5 CCAR1 CCAR2 CCN1 CCN2 CCNK CCNT1 CCP110 CCT2 CCT3 CCT4 CCT5 CCT7 CCT8 CD2BP2 CD44 CD59 CDC37 CDC5L CDC73 CDH2 CDK1 CDK11B CDK17 CDK6 CDK9 CDKN2AIP CEBPZ CELF1 CEMIP2 CENPB CFI CFL1 CHAF1B CHD2 CHD3 CHD4 CHD7 CHD8 CHERP CHMP4B CHORDC1 CHTF18 CIAPIN1 CKAP4 CLASRP CLEC3A CLEC3B CLIC1 CLINT1 CLK3 CLNS1A CLTC CMPK1 CMTR1 CMYA5 CNBP CNN2 CNN3 CNOT12 CNP COASY COIL COL10A1 COL12A1 COL1A1 COL1A2 COL2A1 COL5A2 COL6A1 COPA COPB1 COPB2 COPG1 COPS3 COPZ1 CORO1B CORO1C CPLANE1 CPNE1 CPNE7 CPSF1 CPSF2 CPSF4 CPSF6 CPSF7 CREBBP CRIP2 CRKL CRNKL1 CROCC CSDE1 CSE1L CSK CSNK1A1 CSNK2B CSRP1 CSTF1 CSTF2 CSTF2T CSTF3 CTBP1 CTBP2 CTDP1 CTNNA1 CTNNBL1 CTPS1 CTR9 CTSB CTTN CWC22 CWC27 CXCL10 CXXC1 CYB5B DAD1 DAXX DAZAP1 DBN1 DBNL DCAF13 DDB2 DDX1 DDX10 DDX17 DDX18 DDX19A DDX20 DDX21 DDX24 DDX27 DDX31 DDX39A DDX39B DDX3X DDX3Y DDX41 DDX42 DDX46 DDX5 DDX50 DDX51 DDX52 DDX54 DDX56 DDX6 DEK DHCR7 DHRS2 DHX15 DHX16 DHX36 DHX37 DHX38 DHX9 DIS3 DKC1 DNAJA1 DNAJA2 DNAJB1 DNAJB6 DNM1L DNM2 DNMBP DNMT1 DNTTIP2 DOHH DPF2 DPY30 DPYSL2 DPYSL3 DSTN DTX3L DTYMK DYNC1H1 EBNA1BP2 ECPAS EDC3 EDC4 EDF1 EEF1A1 EEF1B2 EEF1D EEF1G EEF2 EFEMP1 EFHD2 EFTUD2 EGFR EHD3 EHD4 EHMT1 EIF2A EIF2AK2 EIF2S1 EIF2S2 EIF2S3 EIF3A EIF3B EIF3CL EIF3D EIF3F EIF3H EIF4A1 EIF4A3 EIF4B EIF4E EIF4G1 EIF4G2 EIF4H EIF5A EIF5B ELAC2 ELAVL1 ELOB ELOC ELOVL1 ELP1 EMD ENO1 EP400 EPB41L2 EPB41L3 EPPK1 ERH ERO1A ESYT1 ETF1 ETFB ETV6 EWSR1 EXOSC10 EZR F13A1 F2 FAM120A FAM50A FASN FBL FBLIM1 FBN1 FBXO7 FDXR FEN1 FHL1 FHL2 FHOD1 FIGNL1 FIP1L1 FLII FLNA FLNB FMR1 FN1 FNBP1L FNDC3B FOXK1 FSCN1 FTSJ3 FUBP1 FUBP3 FUS FXR1 FXR2 G3BP1 G3BP2 G6PD GAD2 GALE GALK1 GAPDH GART GATAD2A GATAD2B GC GCN1 GDF15 GET3 GFPT1 GFPT2 GIGYF2 GIPC1 GLE1 GLRX3 GLS GMPS GNL2 GNL3 GNL3L GPATCH4 GPATCH8 GPS1 GPX3 GRIPAP1 GRWD1 GSDMD GSK3B GSN GSPT1 GSTM3 GSTP1 GTF2A1 GTF2F1 GTF2F2 GTF2I GTF3C1 GTF3C3 GTF3C4 GTF3C5 GTPBP4 H1-2 H1-4 H2AX H2BC12 HBD HBE1 HCFC1 HDAC1 HDAC2 HDGF HDGFL2 HDLBP HEATR1 HELZ2 HGS HLA-A HLA-B HLA-C HLA-G HLTF HM13 HMGA2 HMGB1 HMGB2 HMGB3 HNRNPA0 HNRNPA1 HNRNPA2B1 HNRNPA3 HNRNPAB HNRNPC HNRNPCL3 HNRNPD HNRNPDL HNRNPF HNRNPH1 HNRNPH2 HNRNPH3 HNRNPK HNRNPL HNRNPLL HNRNPM HNRNPR HNRNPU HNRNPUL1 HNRNPUL2 HP1BP3 HPX HRNR HSD17B10 HSP90AA1 HSP90AB1 HSP90B1 HSPA1B HSPA2 HSPA4 HSPA8 HSPA9 HSPBP1 HSPE1 HSPH1 HUWE1 IDH1 IFI16 IFI44 IFIH1 IFIT1 IFIT2 IFIT3 IGBP1 IGF2 IGF2BP1 IGF2BP2 IGFBP2 IGFBP7 IL1B ILF3 ILK IMPDH2 INTS1 INTS10 INTS13 INTS3 INTS4 INTS5 INTS6 INTS7 IPO4 IPO7 IQGAP1 IRAK2 IRF2BP1 IRF2BP2 IRF2BPL IRF9 ISG15 ISY1 ITIH2 IWS1 JPT1 JPT2 JUN JUNB KDM1A KDM3B KHDRBS1 KHSRP KIF23 KIF4A KIF5B KLC1 KNG1 KPNA1 KPNA2 KPNA3 KPNA6 KPNB1 KRI1 KRR1 KRT1 KRT10 KRT12 KRT14 KRT15 KRT16 KRT17 KRT18 KRT2 KRT5 KRT6B KRT77 KRT8 KRT80 KRT81 KRT9 LARP4 LARP4B LARP7 LAS1L LASP1 LBR LCP1 LDHA LDHB LGALS1 LIG3 LIMA1 LIMS1 LMNA LMNB1 LMNB2 LMO7 LOXL2 LPP LPXN LRRC15 LRRC41 LRRC59 LRWD1 LSG1 LSM12 LSM3 LSM4 LTBP3 LTF LUC7L LUC7L2 LUC7L3 LUZP1 LYAR LYPLA2 MAD1L1 MAGEB2 MAGED2 MAGOHB MAK16 MAP1B MAP2K2 MAP2K3 MAP4 MAP4K4 MAPRE1 MARK2 MARS1 MASTL MAT2A MATR3 MBD2 MBD3 MBNL1 MCCC1 MCM2 MCM3 MCM3AP MCM4 MCM5 MCM6 MCM7 MCMBP MCRIP1 MDN1 MED15 MED23 MED8 MEPCE METAP1 MKI67 MLKL MMP14 MMP2 MPG MPHOSPH10 MRC2 MRE11 MSH2 MSH6 MSN MTA1 MTA2 MTHFD1 MTPN MTREX MX1 MX2 MYBBP1A MYEF2 MYH9 MYL12B MYL6 MYLK MYO1B MYO1C MYO6 MYO7A NACA NACA2 NACC1 NAP1L1 NAP1L4 NAT10 NCAPG NCAPH NCDN NCKAP5 NCOR2 NECAP2 NEDD4L NEDD8 NEFL NEK7 NELFA NELFB NELFE NFKB1 NFKB2 NGDN NHERF1 NHP2 NIFK NKAP NKRF NME1 NNMT NOB1 NOC2L NOC3L NOC4L NOL10 NOL11 NOL6 NOL9 NOLC1 NONO NOP14 NOP2 NOP56 NOP58 NOSIP NPLOC4 NPM1 NPM3 NQO1 NR3C1 NRXN1 NSA2 NSF NSFL1C NSUN2 NTPCR NUB1 NUBP1 NUCLEOLIN NUDC NUDCD1 NUDCD2 NUDT21 NUDT5 NUMA1 NUP107 NUP133 NUP153 NUP155 NUP188 NUP205 NUP214 NUP35 NUP43 NUP50 NUP54 NUP58 NUP62 NUP88 NUP93 NUP98 OAS2 OASL OGFR OGN OLA1 OPTN ORC3 OSBPL3 OTUB1 OXSR1 PA2G4 PABPC1 PABPC4 PABPN1 PAF1 PAGE5 PAICS PAIP1 PAK2 PALLD PAPSS2 PARK7 PARN PARP1 PARP10 PARP14 PARP9 PARVA PAWR PBK PBRM1 PC PCBP1 PCBP2 PCBP3 PCCA PCCB PCDHA2 PCNP PCOLCE2 PCYT1A PCYT1B PDAP1 PDCD11 PDCD5 PDCD6IP PDLIM1 PDLIM5 PDLIM7 PDS5B PEF1 PELO PELP1 PES1 PFDN2 PFKL PFKP PGAM1 PHC2 PHF5A PHF6 PHGDH PIK3C2A PIP4K2A PKM PLAT PLAU PLEC PLEKHA2 PLIN3 PLPBP PLRG1 PLSCR1 PML PNN PNO1 POGZ POLD1 POLDIP3 POLR1A POLR1G POLR2A POLR2H POM121 POP1 PPA1 PPAN PPFIBP1 PPIA PPID PPIE PPIG PPM1G PPP1CA PPP1CB PPP1CC PPP1R12A PPP1R7 PRCC PRDX1 PRDX2 PRDX3 PRDX6 PRKAR1A PRKCSH PRKDC PRMT1 PRNP PRP4K PRPF19 PRPF3 PRPF31 PRPF38A PRPF38B PRPF4 PRPF40A PRPF6 PRPF8 PRPS1 PRPS1L1 PRPS2 PRRC2C PRSS23 PSAP PSIP1 PSMC1 PSMC2 PSMC3 PSMC4 PSMC5 PSMC6 PSMD11 PSMD14 PSMD2 PSMD4 PSMD9 PSME1 PSME3 PSME3IP1 PSPC1 PTBP1 PTBP3 PTGES3 PTPN14 PUF60 PUM2 PUM3 PWP2 PWWP3B PXN PZP QKI QRICH1 RAB10 RAB15 RAB2B RAB7A RAC2 RACK1 RAD23B RAD50 RAE1 RALY RAMAC RAN RANBP1 RANBP2 RANGAP1 RAVER1 RB1 RBBP6 RBBP7 RBFOX1 RBFOX2 RBM10 RBM12 RBM12B RBM14 RBM15 RBM17 RBM19 RBM25 RBM26 RBM27 RBM28 RBM3 RBM34 RBM39 RBM4 RBM5 RBM6 RBMS1 RBMS2 RBMS3 RBMX RBP4 RECQL RECQL5 RELA REXO2 RFC1 RFC2 RFC4 RFC5 RHEB RHOC RIC8A RIGI RING1 RNF114 RNF2 RNF20 RNF213 RNF40 RNH1 RNMT RNPS1 RPA1 RPA2 RPF2 RPL10 RPL10A RPL11 RPL12 RPL13 RPL13A RPL14 RPL15 RPL17 RPL18 RPL18A RPL19 RPL21 RPL22 RPL23 RPL23A RPL24 RPL26 RPL27A RPL28 RPL29 RPL3 RPL30 RPL31 RPL32 RPL34 RPL36A RPL38 RPL4 RPL5 RPL6 RPL7 RPL7A RPL7L1 RPL8 RPP30 RPS10 RPS11 RPS12 RPS14 RPS15 RPS16 RPS18 RPS2 RPS20 RPS21 RPS25 RPS27 RPS27A RPS28 RPS3 RPS3A RPS4X RPS5 RPS6 RPS6KA3 RPS6KB1 RPS7 RPS8 RPS9 RPSA2 RRBP1 RRP1 RRP12 RRP15 RRP1B RRP7A RRP8 RRP9 RRS1 RSL1D1 RSRC2 RTCB RTL9 RTN4 RTRAF RUNX3 RUVBL1 RUVBL2 S100A11 S100A16 SAFB SAFB2 SAMD9 SAMHD1 SAP30BP SARNP SARS1 SART1 SART3 SCAF8 SCD SCFD1 SCRN1 SEC13 SEC22B SEC23B SEC23IP SEC24A SEC24C SEC31A SEH1L SENP3 SEPTIN11 SEPTIN2 SEPTIN7 SEPTIN9 SERBP1 SERPINB2 SERPINC1 SERPINE1 SERPINF2 SET SETSIP SF1 SF3A1 SF3A2 SF3A3 SF3B1 SF3B2 SF3B4 SF3B6 SFPQ SH3GL1 SH3GLB1 SH3KBP1 SIN3A SLC16A3 SLC25A11 SLC25A3 SLC25A5 SLC25A6 SLC35E1 SLFN5 SLTM SMAD9 SMARCA1 SMARCA2 SMARCA4 SMARCA5 SMARCB1 SMARCC1 SMARCC2 SMARCD1 SMARCD2 SMARCE1 SMC1A SMC2 SMC3 SMCHD1 SMG6 SMNDC1 SMTN SND1 SNRNP200 SNRNP40 SNRNP70 SNRPA SNRPA1 SNRPB SNRPB2 SNRPC SNRPD1 SNRPD2 SNRPD3 SNRPE SNW1 SNX1 SNX17 SNX2 SNX27 SNX3 SON SP100 SPART SPATS2L SPCS1 SPP2 SPTAN1 SPTBN1 SQSTM1 SREK1 SRI SRP14 SRP68 SRPK3 SRPRA SRRM1 SRRM2 SRRT SRSF10 SRSF11 SRSF2 SRSF3 SRSF4 SRSF5 SRSF6 SRSF7 SRSF9 SS18 SSB SSR1 SSRP1 ST13 STAT1 STAT2 STAT3 STAT6 STIP1 STK26 STK39 STRAP SUB1 SUCLA2 SUCLG1 SUCLG2 SUGP1 SUGP2 SUGT1 SUMO3 SUN1 SUN2 SUPT16H SUPT5H SUPT6H SURF4 SYMPK SYNCRIP SYTL4 TAF15 TAF6L TAF9 TAGLN TAGLN2 TAP2 TARDBP TASOR2 TAX1BP3 TBC1D4 TBCB TBL1X TBL3 TBP TCERG1 TCOF1 TCP1 TEF TENM2 TES TEX10 TF TFIP11 TGFB1I1 TGM2 THBS1 THOC2 THRAP3 TIAL1 TIMP2 TIPRL TJP2 TLE3 TLN1 TLN2 TMEM201 TMEM214 TMEM33 TMPO TMSB10 TMX1 TMX3 TNFRSF10B TNFRSF1B TNFSF10 TNIK TNPO1 TNS1 TOM1 TOMM34 TONSL TOP1 TOP2A TOP2B TOR1AIP1 TOX4 TP53BP1 TPD52L2 TPI1 TPM1 TPM2 TPM3 TPM4 TPR TRAP1 TRIM21 TRIM22 TRIM25 TRIM28 TRIM33 TRIO TRIP12 TRIP13 TRIP6 TRMT1L TRMT2A TRMT6 TRRAP TSFM TSLIG3A TSLIG3B TSR1 TTC1 TTLL12 TUBA1C TUBA3C TUBA4A TUBAL3 TUBB TUBB2A TUBB3 TUBB4A TUBB4B TUBB6 TUBB8 TUFM TWF1 TXLNA U2AF1 U2AF2 U2SURP UBA1 UBA6 UBAP2L UBE2D1 UBE2M UBQLN1 UBQLN2 UBR4 UBR5 UBTF UBXN1 UCHL3 UCK1 UFD1 UGDH UHRF1 UHRF2 UMPS UPF1 URB1 USO1 USP11 USP18 USP21 USP5 USP7 USP9X UTP14A UTP18 UTP3 VARS1 VCL VIM VIRMA VPS35 VPS4A VPS4B VTA1 VTN WAPL WARS1 WBP11 WDFY1 WDR18 WDR36 WDR43 WDR46 WRNIP1 WTAP XAB2 XDH XPO1 XRCC5 XRCC6 XRN2 YARS1 YBX1 YBX3 YLPM1 YTHDC1 YTHDF3 YWHAQ YWHAZ ZC3H11A ZC3H14 ZC3H18 ZC3HAV1 ZC3HC1 ZCCHC17 ZFR ZMYM1 ZMYND8 ZNF207 ZNF251 ZNF326 ZNF384 ZNF592 ZNF638 ZNF687 ZRANB2 ZYX

Column: pr4c00606_si_003.xlsx-2-Gene_Names
Genes (1261): A2M AAMDC AARS1 AATF ABCF1 ABCF2 ABCF3 ACACA ACBD3 ACIN1 ACLY ACOT7 ACP1 ACSL3 ACSL4 ACTB ACTBL2 ACTC1 ACTG1 ACTL8 ACTN1 ACTN2 ACTN4 ACTR2 ACTR3 ACTR8 ADAR ADNP ADRM1 AFP AHCTF1 AHCY AHCYL1 AHCYL2 AHNAK AHSA1 AHSG AIP AKAP8 ALB ALDOA ALDOC ALYREF ANOS1 ANXA1 ANXA11 ANXA2 AP1B1 AP2B1 AP3D1 APEX1 API5 APOA4 APOBEC3B APOC3 APOL2 APRT AQR ARAP1 ARF4 ARFGAP1 ARFIP2 ARGLU1 ARHGDIA ARHGEF1 ARHGEF2 ARID1A ARL6IP4 ARL6IP5 ARL6IP6 ARMC6 ARPC1B ASAP2 ASCC2 ASH2L ASNS ASPH ATG3 ATIC ATP6V1A ATXN2L B2M BABAM1 BAG2 BAG3 BAG6 BASP1 BAZ1A BAZ2A BCLAF1 BIN2 BLVRB BMS1 BOP1 BRD4 BRIX1 BTF3 BYSL BZW1 C19orf33 C1QBP C3 CACYBP CAD CALD1 CAP1 CAPNS1 CAPRIN1 CAPZB CAVIN1 CBR3 CBX3 CBX5 CCAR1 CCAR2 CCDC86 CCN1 CCN2 CCNK CCNT1 CCT2 CCT3 CCT4 CCT7 CCT8 CD2BP2 CD59 CDC37 CDC5L CDC73 CDH2 CDK1 CDK11B CDK17 CDK6 CDK9 CDKN2AIP CDV3 CEBPZ CELF1 CEMIP2 CENPB CFI CFL1 CHAF1B CHAMP1 CHD1 CHD3 CHD4 CHERP CHMP4A CHMP4B CHTF18 CIAPIN1 CKAP4 CLASRP CLEC3B CLIC1 CLINT1 CLK3 CLNS1A CLTC CMPK1 CMSS1 CMTR1 CNBP CNN2 CNN3 CNP COASY COIL COL12A1 COL1A1 COL1A2 COL2A1 COL5A1 COL6A1 COL7A1 COPA COPB1 COPB2 COPG1 COPZ1 CORO1B CORO1C CP CPNE7 CPSF1 CPSF2 CPSF4 CPSF6 CPSF7 CRIP2 CRKL CRNKL1 CROCC2 CSDE1 CSE1L CSNK1A1 CSNK2B CSRP1 CSTF1 CSTF2 CSTF2T CSTF3 CTBP1 CTBP2 CTDP1 CTNNA1 CTNNBL1 CTNND1 CTR9 CTSB CTTN DAD1 DAXX DAZAP1 DBN1 DBNL DCAF13 DDB2 DDX1 DDX10 DDX17 DDX18 DDX19A DDX19B DDX20 DDX21 DDX23 DDX24 DDX27 DDX39A DDX39B DDX3X DDX3Y DDX41 DDX42 DDX46 DDX5 DDX50 DDX52 DDX54 DDX56 DDX6 DEK DHCR7 DHRS2 DHX15 DHX16 DHX30 DHX36 DHX38 DHX9 DIDO1 DIS3 DKC1 DMAP1 DNAJA1 DNAJA2 DNAJB1 DNAJB6 DNM1L DNM2 DNMT1 DNTTIP2 DOCK7 DOCK8 DPF2 DPY30 DPYSL2 DPYSL3 DR1 DSC1 DSG1 DSP DSTN DTX3L DTYMK EBNA1BP2 EDC3 EDC4 EDF1 EEF1A1 EEF1D EEF1G EEF2 EFEMP1 EFHD2 EFTUD2 EGFR EHD3 EHD4 EHMT1 EIF2A EIF2AK2 EIF2S2 EIF2S3 EIF3A EIF3B EIF3CL EIF3D EIF3F EIF3J EIF4A1 EIF4A3 EIF4B EIF4E EIF4G1 EIF4G2 EIF4H EIF5A EIF5B ELAC2 ELAVL1 ELF1 ELOB ELOVL1 EMD ENO1 EP400 EPB41L3 EPPK1 ERH ERO1A ESYT1 ETV6 EWSR1 EXOSC10 EXOSC9 EZR F13A1 F2 FAM120A FAM169A FAM50A FASN FBL FBXO7 FDXR FEN1 FHL1 FHOD1 FIGNL1 FIP1L1 FLG2 FLNA FLNB FLNC FMR1 FN1 FNDC3B FOSL2 FOXK1 FSCN1 FSTL1 FTSJ3 FUBP1 FUBP3 FUS FXR1 FXR2 G3BP1 G3BP2 G6PD GALE GAPDH GART GAS6 GATAD2A GATAD2B GC GCN1 GFPT2 GIGYF2 GIPC1 GLE1 GLRX3 GNL2 GNL3 GNL3L GPATCH8 GPKOW GPS2 GRWD1 GSK3B GSN GSPT1 GSR GSTM3 GSTP1 GTF2A1 GTF2E1 GTF2F1 GTF2F2 GTF2I GTF3C1 GTF3C3 GTF3C4 GTF3C5 GTPBP4 H1-2 H1-4 H2AX H2BC12 HBD HBE1 HBS1L HCFC1 HDAC1 HDAC2 HDGF HDLBP HEATR1 HELB HLA-A HLA-B HLA-C HLA-G HLTF HM13 HMGB1 HMGB2 HNRNPA0 HNRNPA1 HNRNPA2B1 HNRNPA3 HNRNPAB HNRNPC HNRNPCL3 HNRNPD HNRNPDL HNRNPF HNRNPH1 HNRNPH2 HNRNPH3 HNRNPK HNRNPL HNRNPLL HNRNPM HNRNPR HNRNPU HNRNPUL1 HNRNPUL2 HRNR HSP90AA1 HSP90AB1 HSPA1B HSPA4 HSPA8 HSPA9 HSPBP1 HSPE1 HSPH1 HTATSF1 HUWE1 IDH1 IFI16 IFI44 IFIH1 IFIT1 IFIT2 IFIT3 IGF2 IGF2BP1 IGF2BP2 IGF2BP3 IGFBP2 IK IL1B ILF3 ILK IMPDH1 IMPDH2 INTS1 INTS10 INTS13 INTS3 INTS4 INTS5 INTS6 INTS7 IPO4 IPO7 IQGAP1 IRF2BP1 IRF2BP2 IRF2BPL IRF9 ISG15 ISY1 ITIH2 IWS1 JPT1 JPT2 JUN JUNB JUP KDM1A KDM2A KHDRBS1 KHSRP KIF4A KIF5A KIF5B KIFC1 KLC1 KPLCE KPNA1 KPNA2 KPNA3 KPNA4 KPNA6 KPNB1 KRI1 KRR1 KRT1 KRT10 KRT13 KRT14 KRT15 KRT16 KRT17 KRT18 KRT2 KRT3 KRT4 KRT5 KRT6A KRT6B KRT74 KRT77 KRT78 KRT8 KRT81 KRT84 KRT9 LARP4 LARP7 LAS1L LASP1 LBR LCP1 LDHB LEMD2 LGALS1 LIG1 LIG3 LIMA1 LIMS1 LMNA LMNB1 LMNB2 LMO7 LOXL2 LPP LPXN LRRC47 LRRC59 LRWD1 LSG1 LSM12 LSM3 LTF LUC7L LUC7L2 LUC7L3 LUZP1 LYAR LYPLA2 MAD1L1 MAGEB2 MAGED1 MAGOHB MAK16 MAP1B MAP2 MAP4 MAP7D1 MAPRE1 MARK2 MARS1 MASTL MAT2A MATR3 MBD2 MBNL1 MCCC1 MCM2 MCM3 MCM3AP MCM4 MCM5 MCM6 MCM7 MCMBP MDN1 MED15 MEIOB MEPCE METAP1 MKI67 MLKL MMP14 MMP2 MPHOSPH10 MRC2 MRE11 MSH2 MSH6 MSN MTA1 MTA2 MTHFD1 MTREX MX1 MX2 MYBBP1A MYEF2 MYH9 MYL12B MYLK MYO1C MYO6 MYO7A NACA NACA2 NACC1 NANS NAP1L1 NAP1L4 NAT10 NCAPG NCAPH NCDN NCOA5 NCOR2 NECAP2 NEDD4L NEFL NEK7 NELFB NELFE NFKB1 NFKB2 NFYC NGDN NHERF1 NHP2 NIFK NKAP NKRF NNMT NOB1 NOC2L NOC3L NOL10 NOL11 NOL6 NOL9 NOLC1 NONO NOP14 NOP2 NOP56 NOP58 NOSIP NPLOC4 NPM1 NPM3 NQO1 NR3C1 NSF NSFL1C NSUN2 NTPCR NUBP1 NUCLEOLIN NUDC NUDCD1 NUDCD2 NUDT21 NUDT5 NUMA1 NUP107 NUP133 NUP153 NUP155 NUP188 NUP205 NUP214 NUP35 NUP43 NUP50 NUP54 NUP58 NUP62 NUP93 NUP98 OAS2 OGFR OGT OLA1 OTUB1 OTUD4 OXSR1 PABPC1 PABPC4 PABPN1 PAF1 PAGE5 PAICS PAIP1 PAK2 PALLD PAPSS1 PARK7 PARN PARP1 PARP14 PARP9 PARVA PAWR PBRM1 PC PCBP1 PCBP2 PCBP3 PCCA PCCB PCNP PCOLCE2 PCYT1A PCYT1B PDAP1 PDCD11 PDCD5 PDCD6IP PDLIM1 PDLIM5 PDLIM7 PDS5A PDS5B PELO PELP1 PES1 PFDN2 PFKL PFKP PGAM1 PHC2 PHF5A PHGDH PKM PLAA PLAT PLAU PLEC PLEKHA1 PLIN3 PLRG1 PLSCR1 PML PNN POGZ POLD1 POLDIP3 POLR1A POLR1G POLR2A POM121 POP1 PPA1 PPAN PPFIBP1 PPIA PPID PPIG PPM1G PPP1CA PPP1CB PPP1CC PPP1R13L PPP1R21 PPP1R7 PPP2R1A PRCC PRDX1 PRDX2 PRDX6 PRF1 PRKAA1 PRKDC PRMT1 PRNP PRP4K PRPF19 PRPF3 PRPF31 PRPF38A PRPF38B PRPF4 PRPF40A PRPF6 PRPF8 PRPS1 PRPS1L1 PRPS2 PRSS23 PSAP PSMC1 PSMC2 PSMC3 PSMC4 PSMC5 PSMC6 PSMD11 PSMD14 PSMD2 PSMD4 PSMD9 PSME3 PSME3IP1 PSPC1 PSTPIP2 PTBP1 PTBP3 PTGES3 PTPN14 PTPRU PUF60 PUM3 PWP2 PWWP3B PXN PZP QKI QRICH1 RAB10 RAB13 RAB15 RAB7A RAC2 RACK1 RAD23B RAD50 RAE1 RALY RAMAC RAN RANBP1 RANBP2 RANGAP1 RAVER1 RB1 RBBP4 RBBP6 RBBP7 RBFOX2 RBM10 RBM12 RBM12B RBM14 RBM15 RBM17 RBM19 RBM22 RBM25 RBM27 RBM3 RBM33 RBM39 RBM4 RBM5 RBMS1 RBMS2 RBMX RBMXL1 RBP4 RCC1 RECQL RELA REXO2 RFC1 RFC2 RFC3 RFC4 RFC5 RHOC RIC8A RIF1 RIGI RING1 RNF20 RNF213 RNF40 RNH1 RNMT RNPS1 ROR1 RPA1 RPA2 RPF2 RPL10 RPL11 RPL12 RPL13 RPL13A RPL14 RPL15 RPL17 RPL18 RPL18A RPL19 RPL21 RPL22 RPL23 RPL23A RPL24 RPL26 RPL27A RPL28 RPL29 RPL3 RPL30 RPL31 RPL32 RPL38 RPL4 RPL5 RPL6 RPL7 RPL7A RPL7L1 RPL8 RPP30 RPS10 RPS11 RPS12 RPS13 RPS14 RPS15 RPS16 RPS18 RPS2 RPS20 RPS21 RPS25 RPS27 RPS27A RPS3 RPS3A RPS4X RPS5 RPS6 RPS6KA3 RPS7 RPS8 RPS9 RPSA2 RRBP1 RRP1 RRP12 RRP1B RRP7A RRP8 RRS1 RSL1D1 RSRC2 RTF2 RTN4 RTRAF RUNX3 RUVBL1 RUVBL2 S100A11 S100A16 S100A8 S100A9 SAFB SAMD9 SAMHD1 SAR1B SARNP SART1 SART3 SCAF8 SCFD1 SCRN1 SCYL2 SEC13 SEC22B SEC23B SEC23IP SEC24A SEC24C SEC31A SEH1L SENP3 SEPTIN11 SEPTIN2 SEPTIN7 SEPTIN9 SERBP1 SERPINB2 SERPINC1 SERPINE1 SERPINF2 SET SETSIP SF1 SF3A1 SF3A2 SF3A3 SF3B1 SF3B2 SF3B4 SF3B6 SFPQ SH3GL1 SH3GLB1 SH3KBP1 SLC16A3 SLC25A3 SLC25A5 SLFN5 SLTM SMAD9 SMARCA1 SMARCA2 SMARCA4 SMARCA5 SMARCAL1 SMARCB1 SMARCC1 SMARCC2 SMARCD1 SMARCD2 SMARCE1 SMC1A SMC2 SMCHD1 SMNDC1 SMTN SND1 SNRNP200 SNRNP40 SNRNP70 SNRPA SNRPA1 SNRPB SNRPC SNRPD1 SNRPD2 SNRPD3 SNRPE SNW1 SNX1 SNX17 SNX27 SON SP100 SPART SPATS2L SPP2 SPTAN1 SPTBN1 SQSTM1 SREK1 SRI SRP14 SRP68 SRPK3 SRPRA SRRM1 SRRM2 SRRT SRSF10 SRSF11 SRSF2 SRSF3 SRSF6 SRSF7 SRSF9 SS18 SSB SSRP1 ST13 STAT1 STAT2 STAT3 STAT6 STIP1 STK26 STRAP SUB1 SUGP2 SUGT1 SUMO3 SUN1 SUN2 SUPT16H SUPT5H SUPT6H SURF4 SYMPK SYNCRIP SYNPO SYTL4 TAF15 TAGLN TAGLN2 TAP2 TARDBP TAX1BP3 TBC1D15 TBL1XR1 TBL3 TCEA1 TCERG1 TCOF1 TCP1 TEX10 TF TFIP11 TGM2 THBS1 THOC2 THRAP3 TIAL1 TIMP2 TIPRL TJP2 TLE3 TLN1 TLN2 TMEM201 TMEM33 TMEM97 TMPO TMSB10 TMX1 TNFRSF10B TNFSF10 TNIK TNPO1 TNS1 TOM1 TOMM34 TOP1 TOP2A TOP2B TOR1AIP1 TOX4 TP53BP1 TPD52L2 TPI1 TPM1 TPM3 TPM4 TPR TRA2B TRAP1 TRIM22 TRIM25 TRIM28 TRIM33 TRIP12 TRIP13 TRIP6 TRMT1L TRMT2A TRPS1 TSG101 TSLIG3B TSR1 TTC1 TTLL12 TUBA1C TUBA3C TUBA4A TUBB TUBB2A TUBB3 TUBB4A TUBB4B TUBB6 TUFM U2AF1 U2AF2 U2SURP UBA1 UBA6 UBAP2L UBE2M UBQLN1 UBR5 UBR7 UBTF UBXN1 UCHL3 UCK1 UGDH UHRF1 UHRF2 UMPS UNC45A UPF1 URB1 USP14 USP5 USP7 UTP14A UTP18 UTP20 UTP3 VARS1 VCL VIM VTA1 WAPL WARS1 WBP11 WDR18 WDR3 WDR36 WDR43 WDR46 WDR75 WRNIP1 WTAP XAB2 XPO1 XRCC5 XRCC6 XRN1 XRN2 YARS1 YBX1 YBX3 YLPM1 YTHDC1 YWHAE YWHAQ YWHAZ ZC3H14 ZC3H18 ZC3HAV1 ZC3HC1 ZCCHC17 ZFR ZMYM4 ZMYND8 ZNF207 ZNF326 ZNF384 ZNF592 ZNF598 ZNF638 ZRANB2 ZYX

Column: pr4c00606_si_003.xlsx-3-Protein
Genes (77): ACOT7 AIP ARFGAP1 ASPH BOP1 CCN2 CDK17 CEMIP2 CLK3 COASY COL12A1 COL1A1 COL6A1 COL7A1 DDB2 EHD3 EIF2A F13A1 FHL1 FHOD1 FIP1L1 FLG2 GNL2 HBD HMGB1 HNRNPCL3 IGF2BP3 KRT13 KRT4 KRT6B KRT74 LIG3 LRWD1 LTBP3 MAP4K4 MMP14 MMP2 NKRF NUDCD2 NUP43 PCOLCE2 PDCD5 PRNP PRPS1 PXN RAB10 RAB13 RB1 RBBP7 RBM6 RING1 RPA1 RPS20 RPS21 RSRC2 RTL9 S100A9 SAFB2 SF3A2 SLC25A5 SMARCD1 SMC3 SNRNP70 SNRPD2 SRPK3 STIP1 SYTL4 TES THBS1 TNFRSF1B TPM2 TSR1 TTLL12 TUBB2A TUBB8 WRNIP1 YLPM1

Column: pr4c00606_si_003.xlsx-3-Orientation_1
Genes (38): AIP ASPH BOP1 CCN2 CEMIP2 CLK3 COASY COL12A1 COL1A1 COL6A1 COL7A1 DDB2 EHD3 EIF2A F13A1 FHOD1 LRWD1 LTBP3 MAP4K4 MMP14 MMP2 NUDCD2 NUP43 PCOLCE2 PRNP PXN RB1 RBM6 RING1 RSRC2 RTL9 SMARCD1 SRPK3 SYTL4 TES THBS1 TNFRSF1B TTLL12

Column: pr4c00606_si_003.xlsx-3-ECMP3
Genes (19): AIP BOP1 CCN2 CLK3 COL6A1 COL7A1 DDB2 F13A1 FHOD1 LRWD1 MAP4K4 MMP14 PCOLCE2 PRNP RB1 RTL9 SYTL4 THBS1 TNFRSF1B

Column: pr4c00606_si_003.xlsx-3-ECMP4
Genes (26): ASPH CCN2 CEMIP2 COASY COL12A1 COL1A1 DDB2 EHD3 EIF2A F13A1 LRWD1 LTBP3 MMP2 NUDCD2 NUP43 PCOLCE2 PRNP PXN RBM6 RING1 RSRC2 SMARCD1 SRPK3 TES THBS1 TTLL12

Column: pr4c00606_si_003.xlsx-4-ECMP3_TIMP2-TurboID; pr4c00606_si_003.xlsx-4-Unnamed_3
Genes (27): AIP BOP1 CCN2 CLK3 COL6A1 DDB2 F13A1 FHL1 FHOD1 HBD LRWD1 MAP4K4 MMP14 PDCD5 PRNP RB1 RPS21 RTL9 SLC25A5 SNRNP70 SNRPD2 STIP1 SYTL4 THBS1 TNFRSF1B TSR1 YLPM1

Column: pr4c00606_si_003.xlsx-4-Unnamed_8
Genes (16): ARFGAP1 CCN2 COL7A1 F13A1 FHL1 FIP1L1 HMGB1 HNRNPCL3 IGF2BP3 MMP14 NKRF PCOLCE2 RBBP7 SF3A2 THBS1 WRNIP1

Column: pr4c00606_si_003.xlsx-4-Unnamed_9
Genes (17): ARFGAP1 CCN2 COL7A1 F13A1 FHL1 FIP1L1 H4C1 HMGB1 HNRNPCL3 IGF2BP3 MMP14 NKRF PCOLCE2 RBBP7 SF3A2 THBS1 WRNIP1
